Gene lists read by software from the paper's tables and supplementary files (Rummagene). Names were converted to human gene symbols, whatever the organism studied; row order is not kept.

Genes (939): RASSF5, NR1D1, FBXO11, GABRA4, GRIK2, PCDHA4, FHIT, SPP2, HS3ST5, TBC1D5, SLC27A4, DDX53, MELTF, MYT1L, SLC45A1, SLC7A7, ZFYVE26, RAPGEF4, TRPC6, CAPN12, GIGYF2, NR4A2, LRBA, CUL3, EEF1A2, OFD1, CNTN5, NUAK1, PCDHA7, CGNL1, UBE3A, SLC7A3, YEATS2, GNB1L, CSMD1, C4A, SRGAP3, TAF1, HLA-B, DPP4, CASZ1, SMARCA4, PAH, MARK1, REEP3, ATP1A1, CNTNAP4, HSD11B1, SLC7A5, ASPM, KCND3, DOCK1, PATJ, PITX1, ATP2B4, CYP27A1, DLX3, ASXL3, P4HA2, RNASE12, OR52M1, GRM5, CACNB2, CPEB4, EBF3, PNPLA7, NTNG1, DMD, SNAP25, SEMA5A, GABBR2, CUX2, ASB14, KRR1, SBF1, CTDSP2, SLC12A5, CHMP1A, BCAS1, GPC6, TRIM33, AVPR1A, PTPRC, MTOR, KDM4B, DLGAP2, PTGS2, GTF2I, SCP2, DIPK2A, CCIN, MEGF11, NCOA2, MBD5, NRP2, SLC6A8, NFE2L3, GRIK4, CD38, DLX2, GABRB3, GRIK3, CELF6, SATB2, TAOK2, CSDE1, STX1A, CIC, CIMAP1D, HS3ST6, NINL, DIP2A, CTNND2, ZBTB20, GGNBP2, SPARCL1, LEO1, PLCB1, ABCA13, MEGF10, NTRK3, AGO1, LZTR1, SYNE1, CDH9, CNKSR2, DNAH10, CELF4, KIF13B, SASH1, CDH8, WNT1, TPO, LAMA1, OR1C1, GPX1, CTNNB1, ASH1L, PCDHA10, MEMO1, TTI2, MCPH1, PHF21A, ZNF18, NTRK1, UIMC1, RAB43, KHDRBS2, CEP41, FAN1, KRT26, MYO1E, CACNA1H, DRD1, ADORA3, PPM1D, SRSF11, ETFB, GRID1, OTUD7A, SMAD4, AHDC1, MYO16, RELN, TMLHE, TRIP12, THPO, PAFAH1B2, MPP2, PRUNE2, COL28A1, LIN7B, AGO3, ALDH1A3, RPL15, DIP2C, RFX3, ARHGEF9, STAG1, CNTNAP5, BST1, SSRP1, FBN1, CADM2, ASAP2, CADPS, GPR85, FGA, EXOC3, RIT2, BRAF, NSD1, PAK2, VDR, RALA, ARNT2, GATM, SMG6, AKR1B1, KIF5C, UNC79, PRKCB, AZGP1, HTR3A, RORA, SYN2, DYDC1, THBS1, ZNF517, CPT2, ANKRD11, GPD2, EPC2, BRD4, PCDHA6, SGPP2, CNR1, H2BC11, ELAVL3, ZMYND11, ZC3H11A, CCT4, DVL3, THRA, NCKAP1, GRIN1, PCDHA1, TSPAN17, ZC3H4, ST8SIA2, FBXO40, DYNC1H1, KMT5B, TBCK, SLTM, GPKOW, BBS4, CNTNAP2, DLGAP3, NCOR1, GRM7, PBX1, FMR1, AMPD1, NIPA2, BCKDK, UNC13A, ARHGAP5, KANSL1, HTR3C, DAPP1, CAMK4, PTPN11, MAGEL2, FRMPD4, ARID1B, VPS13B, CA6, PCDHA11, IRF2BPL, KCNB1, ICA1, SYNJ1, MSR1, CNTN6, IQGAP3, CCDC88C, GOLM2, PGAP3, TERF2, RALGAPB, HCFC1, PCDHAC2, POT1, GRIA2, LRFN2, KIRREL3, CADPS2, NXPH1, SMARCA2, PAX5, POLA2, PCDH11X, KCNC1, PXDN, TBL1XR1, SERPINE1, ERG, TM4SF20, JMJD1C, WDFY3, AGBL4, TSPAN7, GDA, CHKB, JARID2, SYT17, BRWD3, KCND2, TM4SF19, AGAP2, SETD2, INTS1, RAB11FIP5, MCM4, CREBBP, GLO1, APH1A, MNT, ARID2, RHOXF1, HIVEP3, TUBGCP5, FRK, ACTN4, PLCD4, SCN9A, PPP1R1B, PYHIN1, CTNNA2, CSNK1E, ASMT, KMT2E, TOP3B, LRRC4, ZNF548, ADSL, TSLIG3C, SLC22A9, DAGLA, PPP2R1B, SHANK1, PSD3, TERB2, NLGN3, CX3CR1, MDGA2, PTEN, RAD21, DEAF1, POGZ, TRAPPC9, EPPK1, BRSK2, NUP133, SLITRK5, SLC4A10, SMARCC2, PLAUR, ITSN1, CIB2, CC2D1A, HIVEP2, KANK1, CACNA1A, CYLC2, ADCY3, CLCN4, PRODH, RBFOX1, PCCB, CD99L2, GIGYF1, WDR26, PCDHA13, MBD1, SLC6A4, FAT1, PCDHA8, DPYSL2, SCN1A, SLC35B1, MEF2C, BAZ2B, NFIB, HOMER1, MYH4, AGTR2, CTNNA3, EXOC6B, DHX30, RHEB, DPYSL3, RAD21L1, NEO1, METTL26, KPTN, SCN8A, HTR1B, SLC29A4, PTK7, TECTA, DNAH3, MET, CHRM3, MBD3, ABCA7, CHRNA7, OTX1, KCNS3, CARD11, DPP3, SLC25A12, SRCAP, SCFD2, CLN8, ZNF713, PHRF1, FCRL6, VASH1, FOXG1, HEPACAM, ADORA2A, ABCA10, ZBTB16, NAV2, RPS6KA3, CACNA1D, PACS2, NTRK2, ZNF626, ARHGEF10, CD276, GRIN2B, PTPRT, DPP6, SH3RF3, DLX6, VIL1, ACHE, HECW2, TRAF7, MYO5C, USP45, UNC80, PLXNA4, MUC4, AKAP9, TMEM39B, TRPM1, MTF1, UPF3B, MED12L, WASF1, SNX5, PER2, RGS7, PHF2, DISC1, MLANA, CACNA2D1, PRPF39, EP400, SETBP1, ZNF462, KCNQ2, LLGL1, DDC, VSIG4, EFR3A, SLC25A16, TBL1X, ANK2, GLRA2, MTHFR, SLC38A10, XPC, PCDH15, VAMP2, GABRA3, DLG4, KIAA1586, PCDH19, STXBP1, NPAS2, SLC1A2, TDO2, EMSY, ZWILCH, DLG2, GPC4, EIF3G, GRIN2A, DSCAM, POU3F3, CACNA1I, AUTS2, ANXA1, PCDH9, KCNJ15, BCL11A, DYDC2, CCSER1, SOD1, RNF38, USP15, RNASE1, PDE1C, ZSWIM6, BTRC, SET, HDAC4, PCDH10, KDM5B, BCORL1, KDM6B, NUDCD2, BICDL1, TSC1, HRAS, EN2, CNGB3, NIPBL, SEZ6L2, CTTNBP2, TRIO, ELOVL2, POMGNT1, CMIP, TBR1, TCF20, CNTN3, ZNF292, LGALS12, OPHN1, OXT, SGSM3, GPRIN1, DDX3X, DNER, C1D, SYAP1, SLC1A1, NLGN4X, UBR5, EIF4E, OR2M4, TBX1, IL1RAPL1, UBN2, KIF14, LRRC1, HNRNPU, CACNA1G, KCNK7, TNRC6B, SLC22A15, MYT1, DST, PPP2R5D, CDK13, CIBAR2, EXT1, ADRB2, NRXN3, KCTD13, ERBIN, TBC1D23, RAB2A, IL1R2, KAT2B, MED13, PHB1, LZTS2, PPFIA1, PCDHAC1, RAI1, KATNAL1, AGAP1, CAMK2A, QRICH1, ACY1, MAPK3, KDM5C, PER1, NTNG2, TLK2, PCCA, PHIP, PCDHA3, PTPRB, ACE, SPAST, NAA15, AMT, C15orf62, MPHOSPH6, NELL2, SHANK3, SHOX, SAMD11, PHF3, RORB, YWHAE, MBD4, CNTNAP3, PIK3R2, SMC1A, TCF7L2, AR, HERC2, MAOA, ADA, ODAD4, NACC1, CDH11, GUCY1A2, PON1, GRIP1, IMMP2L, NFIX, HLA-DPB1, ARHGAP11B, TSPOAP1, NBEA, PCDHA9, CHRNB3, AP1S2, KDM3B, RPL10, SIK1, INTS6, MACROD2, ILF2, DPP10, NIPA1, CHD7, STYK1, KAT6A, HLA-A, BIRC6, HYDIN, DOCK8, NF1, PRKD2, RIMS3, ADCY8, CAMK2B, AHI1, LRFN5, PTCHD1, NEGR1, KCNJ10, CDH10, ARHGAP32, SETDB1, CCNG1, GALNT13, ZNF827, ZNF385B, TRRAP, PAEP, ALG6, SLC25A39, PCDHA5, CPZ, CHD2, MEIS2, SETDB2, PARD3B, TSHZ3, CACNA1C, GALNT8, HNRNPH2, CHD1, TCF4, C4B, PPP2CA, PHF8, HDLBP, TSC2, CUL7, LEP, SCN2A, CEP135, SGSH, SLC9A9, DMXL2, ABAT, TANC2, HLA-DRB1, SYN1, RIMS1, HLA-G, ESRRB, PLXNA3, EXOC5, ZNF559, FEZF2, ASTN2, ACTL6B, SAE1, MYH10, KMT2C, PRKN, PGAP1, KDM1B, GALNT14, OCRL, CTCF, HECTD4, MAOB, PRICKLE2, LMX1B, MFRP, ELP4, PAX6, YY1, NLGN2, AGMO, LRP12, GABRG3, SYNGAP1, DLG1, USP9X, KDM4C, CDH13, NLGN4Y, DPYD, FOXP2, CEP290, MUC12, KATNAL2, IQSEC2, SYCP2, CLTCL1, WWOX, CACNA1F, MECP2, SHANK2, GSTM1, TAF6, DOCK4, INPP1, CACNA2D3, SETD5, SND1, EHMT1, PLN, RERE, CNTN4, BRCA2, SLC6A1, GPR37, HCN1, NFIA, SMURF1, CMPK2, ZNF804A, GAS2, CDKL5, ATP10A, SNTG2, C12orf57, RLIM, ANK3, PRKAR1B, ERMN, LRP1, LAMB1, NCKAP5, PSMD12, CHAMP1, OR2T10, AGO4, DUSP15, CCNK, PAK1, ATP1A3, CAPRIN1, ESR2, ADNP, CCDC91, ATRX, MYO5A, TSPAN4, DLGAP5, CACNA1B, PAPOLG, MIB1, NEXMIF, FOXP1, PCM1, CNOT3, SNX14, NDUFA5, PRKCA, TBC1D31, CDK8, DRD2, SIN3A, PACS1, KDM6A, PDCD1, SLC6A3, KLF16, HOXA1, ELAVL2, LNPK, LILRB2, CECR2, ADK, DHCR7, USH2A, SOX5, ADCY5, RAB39B, MED13L, WDFY4, EXOC6, ACTB, ANKS1B, SLCO1B3, DIXDC1, PRICKLE1, FAM47A, CDC42BPB, UPF2, ITPR1, SYNCRIP, EGR3, RAC1, OXTR, SON, AFF2, APBA2, TRAPPC6B, GRIK5, TET2, CHD8, SLC24A2, CHD3, SPEN, NRXN1, UBE3C, SF3B1, RNF135, PREX1, DMWD, HUWE1, BTAF1, ATP2B2, PLXNB1, CUX1, P2RX5, KCNMA1, RNF25, PRR12, DNAH17, SETD1B, TTN, YTHDC2, FABP5, GRIA1, ST7, HMGN1, DRD3, MYO9B, PIK3CG, DMPK, NR3C2, USP9Y, DLGAP1, PMEPA1, DYRK1A, ALDH5A1, MCM6, EPHB2, AVPR1B, RANBP17, DLL1, DOLK, USP7, PEX7, SF3B2, KCNQ3, CYP11B1, RBM27, GNAS, ARX, NSMCE3, SLC9A6, CACNA1E, ADSS2, MBD6, PCDHA12, GRID2IP, DENR, ATP6V0A2, KMT2A, DEPDC5, SCN4A, PRKDC, NR2F1, GPHN, RPS6KA2, GLIS1, LRP2, CADM1, PRKD1, ZNF774, APBB1, DNMT3A, MRTFB, TAOK1, SDC2, SLC25A27, NAALADL2, STK39, ROBO2, GRID2, WNK3, PKN1, EP300, NRCAM, PTBP2, PDK2, STXBP5, SYT1, MSANTD2, PCDHA2, HDAC8, UBE2H, CDH22, SMC3, CLASP1, CYFIP1, ITGB3, WAC, FBXO33, NLGN1, CASK, NOTCH2NLA, MBOAT7, NRXN2, XPO1, IL1RAPL2, POMT1, TAF1C
Column: 41598_2021_90798_MOESM4_ESM.xlsx-Cleaned_SFARI_Gene_List-Unnamed_4
Caption: obtained, all reads were analyzed for quality using FastQC (http://www.bioinformatics.babraham.ac.uk/projects/fastqc/), aligned to human genome GRCh**3**  Supplementary Information 4

Genes (940): MYH4, AGO1, STXBP1, USP9Y, KCNJ15, STYK1, AVPR1A, ARHGAP11B, KATNAL1, ELAVL3, KAT2B, STXBP5, SGSH, ATP2B4, NAA15, ZFYVE26, KMT5B, CHD3, CACNA1H, PRICKLE2, EN2, APH1A, AKR1B1, GPR37, CMPK2, LRRC4, CADPS, ABAT, CARD11, NRXN1, SH3RF3, USP7, AGMO, CD276, CLN8, CNKSR2, C4B, HMGN1, GRIN2B, HLA-G, ADA, TRRAP, KMT2A, LRFN5, MFRP, RNF25, NCOR1, PATJ, USP45, YTHDC2, AR, EXOC6B, LLGL1, SLC22A15, HECW2, GPR85, NAV2, PRKCB, SRGAP3, SMC3, DSCAM, DIPK2A, TRAF7, CDH13, CADPS2, TRAPPC9, C15orf62, NIPA2, KCTD13, RAD21L1, ATP1A1, SCN9A, TECTA, STX1A, C1D, ALG6, GDA, WAC, DIP2A, PCDHAC1, CHD2, TRIM33, FRMPD4, ROBO2, ERG, POMGNT1, NTRK3, SON, PPP2R1B, NRXN2, SHOX, EXT1, ELOVL2, DRD2, KCND2, PRKDC, UBN2, PLCB1, MBD4, MPP2, UPF3B, KANSL1, INTS1, PLN, DPP4, SMC1A, RNF135, DUSP15, GAS2, TERF2, TCF4, TM4SF20, EIF3G, CDC42BPB, GABRA3, ACTN4, VASH1, MAOB, FEZF2, ABCA13, SHANK1, HUWE1, ACTB, CACNA2D3, AKAP9, CLCN4, PTPRC, PSMD12, CNTNAP4, FGA, DDC, PACS2, MTHFR, PGAP1, CDKL5, HNRNPH2, TRIO, GPC6, SOX5, UPF2, ACTL6B, CYFIP1, ATP10A, KDM5B, KCNK7, NFE2L3, CNR1, LAMB1, NUAK1, CTNNA2, DDX3X, GNB1L, SLC25A39, TBX1, HTR3C, STK39, RAD21, DYNC1H1, DAGLA, SGSM3, NXPH1, ANKRD11, TOP3B, MYT1L, MBD3, LRFN2, BCKDK, DLX3, HTR1B, PCDHA9, ODAD4, ZNF559, ANXA1, CIB2, PLAUR, IL1RAPL1, MYO5A, CYP11B1, DNER, DMD, DISC1, RASSF5, GSTM1, NDUFA5, EIF4E, NCOA2, APBB1, AHDC1, MEMO1, KPTN, KIF14, KDM3B, NTNG1, PTPN11, CIC, BRAF, RIT2, CNTN6, SMARCA2, SYCP2, IRF2BPL, KRR1, PREX1, ASTN2, CHD7, TPO, KIF5C, ALDH1A3, SHANK2, ASH1L, CASZ1, NRXN3, DMXL2, PHF2, TDO2, ACE, KANK1, GRIA1, AUTS2, KDM6A, PON1, AHI1, NFIA, ANKS1B, EBF3, PEX7, NFIX, ZNF462, PCDHA13, PPM1D, MEGF10, PPP2CA, UBE3A, CX3CR1, DPYSL2, SNTG2, KDM4B, CHD1, YY1, ZNF292, DLG2, GRIK4, OR1C1, PKN1, SLC22A9, GPKOW, ST7, ADSL, PIK3CG, UBE2H, SCN8A, SLC25A27, PHIP, GALNT13, CNTN4, PHF21A, CD99L2, CYP27A1, NR2F1, NPAS2, CCIN, CADM1, DPYSL3, SCN2A, PSD3, RBM27, HTR3A, CNTN3, RFX3, MBOAT7, PAH, THPO, KCNJ10, ESR2, CHKB, RELN, PHF8, HECTD4, WASF1, HIVEP2, MDGA2, JMJD1C, PBX1, EP400, SEMA5A, CAMK4, GRIP1, PCCA, CYLC2, SATB2, HDLBP, CSDE1, POGZ, ZNF517, CUX1, SLC12A5, GRM7, TBL1X, RHOXF1, CDH10, PCDHA4, PACS1, TANC2, SERPINE1, PCDHA11, ZNF774, CACNA1F, INPP1, PCDH19, GLO1, POT1, CACNA1D, SPAST, GPX1, CNTNAP3, BRD4, CUL3, PTK7, NRCAM, AMPD1, ZNF548, DEAF1, NF1, OCRL, NTNG2, PRODH, SLTM, SMG6, MEGF11, RPS6KA3, OTX1, MBD6, SLC27A4, DNAH10, SLCO1B3, LEO1, KDM5C, GPHN, ZBTB16, SYT1, HLA-DRB1, ZNF626, SLC7A5, GABBR2, GRIN1, PPP2R5D, GUCY1A2, FBN1, FBXO33, RORB, PAPOLG, XPO1, PDK2, MPHOSPH6, TSC2, ARHGEF9, DLGAP3, EEF1A2, MEIS2, SETDB1, EPC2, CEP41, DAPP1, GOLM2, CTNND2, REEP3, KATNAL2, DDX53, MLANA, PRKN, DHX30, NRP2, KCNMA1, PARD3B, ADSS2, HLA-B, BBS4, MSR1, MYH10, TBCK, DYDC2, PRICKLE1, IQGAP3, FOXP1, CHAMP1, RNF38, SYNJ1, NLGN3, MEF2C, ETFB, PRKAR1B, MAPK3, FCRL6, TSPAN17, PRKD2, RAC1, LILRB2, EFR3A, COL28A1, PCDH15, CTTNBP2, MYO5C, LNPK, NACC1, SETD1B, CHRM3, ACHE, NIPBL, GABRG3, NLGN1, PCDH9, TERB2, PHB1, ASB14, NSMCE3, SYNGAP1, TRAPPC6B, DLL1, PAX6, RIMS1, GPC4, EP300, PTEN, ZWILCH, MBD1, KDM4C, CLASP1, SPARCL1, RGS7, RALGAPB, KDM6B, SMARCC2, ASMT, SYNE1, NUP133, MACROD2, DLG4, FOXG1, GRIK5, ARHGAP5, KLF16, DLX2, CADM2, TSHZ3, ADCY3, ARID2, CAPN12, CCNG1, NOTCH2NLA, DVL3, PHF3, DNAH3, CREBBP, CDK8, TAF1C, SNX5, PCDHA8, CACNA1B, RAB11FIP5, NIPA1, RORA, UNC79, PHRF1, ZC3H11A, DIP2C, TMEM39B, SETD5, PMEPA1, PCDHA7, NR4A2, HS3ST6, TRPC6, HEPACAM, PAX5, CACNA1E, PIK3R2, CACNA1G, MAGEL2, SLC9A9, RLIM, PGAP3, ST8SIA2, TBL1XR1, FAM47A, GRIK2, VIL1, GNAS, IL1R2, PLXNB1, TMLHE, CDH22, MBD5, CTCF, ARX, POU3F3, GIGYF1, TCF20, RNASE12, LZTR1, RBFOX1, LZTS2, HDAC8, TTN, CACNA2D1, PYHIN1, DRD3, BST1, CECR2, NUDCD2, PPFIA1, SASH1, PCDH10, CDH11, SYT17, AGO3, NTRK2, OTUD7A, SBF1, ARID1B, AMT, GRIA2, CDH9, RERE, SIN3A, CEP135, RPS6KA2, SET, HIVEP3, DPP6, SLC35B1, FOXP2, KCNS3, AGAP1, CNTN5, EMSY, AGTR2, NR1D1, VSIG4, ADCY5, HCFC1, AGAP2, ACY1, ANK2, ARHGAP32, LRP2, ADCY8, GLIS1, HLA-A, OFD1, PTCHD1, ABCA7, MYO16, MYO9B, BRCA2, VPS13B, PCDHA12, P2RX5, DEPDC5, ZNF713, PCDHA3, BTRC, DPYD, SIK1, BRSK2, SND1, IL1RAPL2, TNRC6B, KCNQ3, KCNB1, PDE1C, EXOC3, LGALS12, NR3C2, MECP2, WNK3, METTL26, DOLK, BCAS1, RAI1, LRP12, OPHN1, VDR, ZNF18, NCKAP5, KIAA1586, C4A, CNOT3, PRKCA, NSD1, MED13L, TAF1, WDFY4, POMT1, QRICH1, GRM5, MRTFB, PRKD1, FHIT, TET2, BTAF1, NEXMIF, DLG1, PTGS2, TAOK1, ELP4, MAOA, PLXNA4, DOCK8, KCNQ2, SYAP1, CUL7, ADNP, CACNA1I, PTPRT, HCN1, YWHAE, CTDSP2, CELF6, TCF7L2, LRBA, SF3B2, SLC7A3, PAK1, KMT2E, PTBP2, SLC4A10, CCDC88C, FMR1, TSLIG3C, DOCK4, CACNA1A, KIF13B, CELF4, GTF2I, DLGAP5, MED13, NLGN2, DPP10, MYT1, DLGAP2, KDM1B, TBC1D5, SMAD4, FRK, CUX2, RALA, SLC6A4, NFIB, CAMK2B, CHRNA7, ZNF385B, MYO1E, KIRREL3, NLGN4Y, SCN4A, ILF2, WWOX, C12orf57, CHRNB3, SCP2, IQSEC2, PRPF39, AGBL4, EPHB2, SMARCA4, ABCA10, HYDIN, LRRC1, HLA-DPB1, PCDHA6, SLC45A1, ITGB3, TBC1D23, HSD11B1, DMPK, RIMS3, GABRB3, ZC3H4, CASK, DIXDC1, TSPAN7, SLC6A8, DHCR7, SDC2, LRP1, FBXO40, PCCB, SLC29A4, BCORL1, SLC6A1, NCKAP1, WNT1, USH2A, CD38, EGR3, ELAVL2, SRSF11, CPEB4, PRR12, ADORA3, PCDHA10, GRID2IP, CCT4, EPPK1, TUBGCP5, INTS6, OR52M1, SNAP25, DENR, CNTNAP5, RPL15, CIMAP1D, MCPH1, SCN1A, SLITRK5, EXOC6, WDR26, CPT2, MELTF, H2BC11, NAALADL2, ATP6V0A2, LEP, POLA2, CSMD1, XPC, HOXA1, BICDL1, OR2M4, EHMT1, BCL11A, PNPLA7, SLC25A12, MNT, ZNF827, PXDN, HDAC4, ZNF804A, ALDH5A1, USP9X, RAPGEF4, SMURF1, ASXL3, ZBTB20, BRWD3, PER2, TAOK2, SHANK3, ZSWIM6, SOD1, RANBP17, APBA2, BIRC6, AVPR1B, JARID2, TAF6, DMWD, OXTR, DST, DLX6, ATP1A3, PPP1R1B, CTNNB1, ADRB2, CACNA1C, CCNK, AP1S2, PCDHA1, KHDRBS2, PLCD4, SEZ6L2, SPP2, ADORA2A, HS3ST5, RAB39B, FAN1, GRIK3, FAT1, PAK2, SSRP1, PER1, PCDHA2, USP15, HNRNPU, TRIP12, SETDB2, UIMC1, TTI2, MIB1, TBR1, SLC7A7, PRUNE2, THRA, SF3B1, SRCAP, MET, PTPRB, MTOR, PCDHA5, SCFD2, SNX14, SLC25A16, RHEB, GRID1, SAMD11, RAB2A, CIBAR2, MCM4, IMMP2L, ADK, NEO1, PLXNA3, CTNNA3, NLGN4X, DPP3, LAMA1, ICA1, DLGAP1, GPD2, FBXO11, NBEA, GALNT14, ITPR1, AFF2, PITX1, MTF1, KCNC1, PCM1, SETD2, OXT, TBC1D31, SYN1, SETBP1, TM4SF19, EXOC5, SLC24A2, PALS2, ARHGEF10, TLK2, PCDH11X, SYN2, CEP290, KAT6A, CDK13, SLC6A3, CNGB3, YEATS2, SYNCRIP, UNC80, TSPAN4, UBE3C, HOMER1, SLC38A10, ATRX, MARK1, WDFY3, PAFAH1B2, CGNL1, MCM6, NTRK1, KMT2C, CACNB2, DYRK1A, CCDC91, STAG1, ZMYND11, SPEN, PCDHAC2, P4HA2, OR2T10, SAE1, DYDC1, NEGR1, MED12L, GIGYF2, NELL2, BAZ2B, CSNK1E, DNMT3A, HERC2, CC2D1A, RPL10, MSANTD2, DRD1, GRIN2A, UBR5, GPRIN1, ASPM, CPZ, FABP5, TRPM1, PAEP, AZGP1, ARNT2, MUC4, ERMN, AGO4, SLC1A2, ITSN1, KRT26, DOCK1, ESRRB, THBS1, SLC1A1, CAMK2A, GGNBP2, MUC12, CCSER1, TSC1, GABRA4, GLRA2, CAPRIN1, RNASE1, ANK3, SLC9A6, ATP2B2, ERBIN, LMX1B, TSPOAP1, CDH8, NINL, RAB43, DNAH17, PDCD1, ASAP2, CA6, GRID2, CMIP, CHD8, CLTCL1, UNC13A, CHMP1A, CNTNAP2, GALNT8, GATM, VAMP2, KCND3, LIN7B, HRAS, SGPP2
Column: 41598_2021_90798_MOESM4_ESM.xlsx-Cleaned_SFARI_Gene_List-Unnamed_6
Caption: obtained, all reads were analyzed for quality using FastQC (http://www.bioinformatics.babraham.ac.uk/projects/fastqc/), aligned to human genome GRCh**3**  Supplementary Information 4

Genes (938): PAFAH1B2, TCF20, HNRNPU, SCN9A, HTR3C, KMT2A, GDA, TTN, BRCA2, ODAD4, AVPR1B, CAPN12, POMGNT1, INTS6, LEP, CTDSP2, IQSEC2, ASPM, ALDH1A3, GABRB3, MBD1, USH2A, SNAP25, GRM5, DENR, MEIS2, PRKN, FAM47A, SLC1A1, GPD2, CD38, CHRM3, PCDHA11, ANKS1B, IQGAP3, GLRA2, WWOX, OPHN1, RAD21, ZWILCH, SHANK3, CNTN3, CNGB3, SYT17, DRD1, APBA2, LRP2, ETFB, PRKD1, CHRNB3, TOP3B, WDFY4, DOCK8, GIGYF1, XPC, CDKL5, PACS1, RAI1, RERE, DUSP15, C15orf62, ASTN2, REEP3, SLC24A2, EXT1, CDC42BPB, MELTF, FRMPD4, KIAA1586, NAA15, KATNAL2, HMGN1, CD276, P2RX5, EP400, KANSL1, TM4SF20, UBR5, WNT1, MACROD2, CTNNA2, NDUFA5, PDCD1, GRID2, UPF3B, CHKB, MCPH1, PRODH, GPHN, DISC1, TTI2, PHIP, PPP2R1B, ERMN, GRIN2B, VIL1, PRKDC, NBEA, SCFD2, PITX1, CACNA1D, KCNJ10, GRIK5, KPTN, DMXL2, CDK13, CDH9, KCND2, EMSY, STXBP5, SCN8A, SLC9A9, SMARCC2, DEPDC5, HTR1B, SLC9A6, MUC12, TBC1D5, ZNF385B, CTCF, COL28A1, CADM1, KCNC1, NRXN1, GPR37, ACTB, SCN1A, MAOA, ACE, PYHIN1, MBD6, GPKOW, VSIG4, ATP1A1, GNAS, ARHGAP11B, PCDHA4, TLK2, ADORA2A, DMD, NTNG1, ARID1B, FBN1, CNTNAP2, MET, SLC1A2, YY1, APH1A, OTX1, SPAST, KMT5B, DMWD, NSD1, UBE3C, DST, ADK, PPP2CA, DRD2, SETD1B, PREX1, OTUD7A, EIF3G, ADRB2, RIMS1, CELF4, RLIM, IMMP2L, PER1, OR1C1, SSRP1, LLGL1, CYP27A1, HOXA1, CSDE1, EXOC6B, NLGN3, WNK3, CECR2, TRIM33, CACNA1G, CIMAP1D, RASSF5, VPS13B, CCNK, CACNA2D3, RAB43, CUX2, SYNCRIP, SLC25A39, PTBP2, ELAVL3, C1D, TECTA, CUL3, KLF16, LRRC4, AMT, BTAF1, GPC4, EXOC6, PAPOLG, FOXP1, ILF2, HECW2, DRD3, CSMD1, SPEN, ASAP2, STX1A, GRIK4, CACNA1I, ASB14, RIMS3, AP1S2, RAB2A, RBM27, SYNJ1, NUAK1, NOTCH2NLA, SBF1, ZMYND11, NLGN2, ARNT2, SLTM, NFIB, FBXO33, MYT1L, HCN1, DIPK2A, SF3B2, ESRRB, PTCHD1, MAPK3, ACY1, KCNB1, DLGAP1, CCSER1, FHIT, PHF2, NR4A2, GALNT8, GABRA4, LMX1B, GATM, ELP4, ADNP, MYO5C, BICDL1, MBD3, PRICKLE1, MFRP, NCOR1, ANK2, HCFC1, BBS4, CYLC2, CLN8, CUL7, RPS6KA2, ASMT, PRKAR1B, ELOVL2, SND1, TPO, HSD11B1, LNPK, DPP3, PSD3, RANBP17, HDAC8, NEGR1, KANK1, TANC2, ROBO2, PRKCA, MYO1E, RHEB, DLG1, CLASP1, CTNNA3, MYH10, SLC22A9, SEMA5A, ABCA7, DYNC1H1, SCN4A, SYNGAP1, GRIK3, ZNF292, GABRA3, WAC, PCDH10, CUX1, CMIP, CNTN6, FAN1, CACNA2D1, PRKCB, MNT, ITSN1, APBB1, CCDC91, RBFOX1, CIB2, CAMK4, MEGF10, RFX3, SLC25A16, CHD2, DPP4, AVPR1A, MLANA, NIPA2, TBR1, HTR3A, CNTNAP4, TAOK2, CASK, SNTG2, MTOR, PCDHA10, HLA-A, ZNF626, TMEM39B, FOXG1, POMT1, LRRC1, NRXN3, AGMO, PRPF39, PCDHA13, NIPA1, NFE2L3, SF3B1, SETDB1, HLA-B, SMC3, KATNAL1, NRP2, ABAT, DOLK, DNAH10, CTNNB1, FCRL6, VDR, KRT26, PRR12, NLGN4X, TRIP12, PON1, SMG6, MSR1, AHDC1, PXDN, KDM3B, PCDHA7, MYT1, LILRB2, NXPH1, SETD2, DOCK4, GRID2IP, GRIA2, YTHDC2, DPYD, USP7, MCM4, OR2T10, PEX7, DNAH3, DPP6, SATB2, LAMA1, PIK3CG, CHD3, HDAC4, PLCB1, QRICH1, ITGB3, UIMC1, ARHGEF10, NTRK3, PCDH11X, CNTNAP3, PRKD2, SETDB2, HIVEP3, DPYSL2, TM4SF19, PARD3B, ABCA13, CEP41, SPP2, ZNF827, KCNQ3, GRIK2, NUDCD2, RALGAPB, AR, ELAVL2, RNF38, UBN2, CPEB4, ANXA1, CGNL1, ZNF774, INTS1, ACTN4, VASH1, TSLIG3C, TBCK, NLGN4Y, SYT1, LRBA, NFIA, CACNB2, PTPRT, CSNK1E, HIVEP2, CCNG1, EIF4E, MCM6, BTRC, PHF8, TRAPPC9, EPHB2, DIP2C, CIBAR2, FGA, KIF14, ARID2, TRPC6, LRP12, KDM4B, NCKAP5, KCNK7, ANK3, CACNA1A, ICA1, PPP1R1B, ZNF517, SLC38A10, STAG1, HDLBP, SLC22A15, TBC1D23, PLAUR, TSPAN4, TCF7L2, TSPAN17, DHCR7, PCDHAC1, KCND3, STXBP1, EP300, KCNS3, DDX53, SEZ6L2, PAEP, THRA, BST1, AGO3, ST8SIA2, KHDRBS2, MECP2, DPYSL3, PHB1, PHRF1, HUWE1, AGTR2, TRAF7, TERF2, ZNF804A, SAE1, DLG2, TET2, MED13L, ZNF559, UNC79, NUP133, DLGAP3, LIN7B, PAK2, RAB39B, DPP10, GTF2I, TRIO, USP15, NEO1, PGAP3, GOLM2, CPZ, SETBP1, JMJD1C, OXT, CADPS2, PPP2R5D, LZTS2, JARID2, DEAF1, TAOK1, SETD5, ADSL, DIXDC1, PCCB, PCDHA8, ATP1A3, KIRREL3, SLC6A1, SCP2, ADA, TSC1, TSHZ3, PCDH9, DNMT3A, ALG6, ERBIN, TMLHE, SMAD4, HNRNPH2, EXOC5, EPPK1, CHMP1A, CCT4, LRFN5, UNC80, CADM2, GABRG3, TERB2, CDH10, TRPM1, PLXNA3, CMPK2, XPO1, GPC6, PGAP1, NF1, CNTN5, ZSWIM6, SYN2, THPO, ATP6V0A2, ZNF462, RIT2, TBL1XR1, PCDHA6, LZTR1, UBE3A, CHD1, METTL26, ASXL3, NRCAM, ZC3H4, TBX1, DDC, SLC6A8, IL1RAPL1, SOX5, CC2D1A, CTNND2, NCOA2, EEF1A2, CNTN4, PMEPA1, TBL1X, GLIS1, SGSH, GPR85, CNOT3, KAT6A, DOCK1, PAX6, HLA-DPB1, PCDHA12, EHMT1, PCDHA9, GAS2, CNTNAP5, GRID1, ERG, NACC1, KMT2C, BRSK2, SRSF11, SLC27A4, DIP2A, PKN1, PLXNB1, GNB1L, BRWD3, GRIN2A, GALNT14, FAT1, PLCD4, TSPOAP1, NR2F1, PTK7, POU3F3, AHI1, PNPLA7, MUC4, DVL3, AFF2, PER2, HEPACAM, EN2, KCNQ2, PCDHA1, KCNMA1, SHANK2, EBF3, C4B, HOMER1, AKAP9, ANKRD11, P4HA2, FABP5, PDK2, FMR1, PBX1, SPARCL1, KCTD13, NTRK1, SLCO1B3, ACHE, HS3ST6, MARK1, HS3ST5, PIK3R2, PCCA, MYO9B, PHF3, PRUNE2, FOXP2, CDH8, MTF1, NIPBL, ACTL6B, AKR1B1, CX3CR1, LRFN2, KDM6B, DNER, SGPP2, PTPRB, TRRAP, CAMK2B, AGBL4, MBD5, PSMD12, PHF21A, USP9X, PPM1D, AMPD1, NSMCE3, KAT2B, SMARCA2, ATRX, IRF2BPL, ARHGEF9, GLO1, ZNF548, LRP1, SLC29A4, SLITRK5, SGSM3, AUTS2, GPX1, PDE1C, PCDHA2, SNX5, C12orf57, LAMB1, PAK1, NCKAP1, GRM7, EXOC3, SDC2, RGS7, NEXMIF, CASZ1, TUBGCP5, STYK1, BCORL1, HLA-G, ZBTB20, PATJ, LEO1, KRR1, PCDHA3, TNRC6B, KIF5C, OXTR, PTEN, RAPGEF4, TDO2, CD99L2, PLXNA4, CARD11, BCKDK, MED13, SHOX, GPRIN1, SAMD11, HECTD4, RPS6KA3, CCIN, PTPRC, CHD7, EPC2, CYP11B1, MED12L, SRCAP, ITPR1, KDM4C, MAGEL2, NTNG2, DSCAM, ALDH5A1, CHAMP1, NR3C2, ZFYVE26, GRIN1, CACNA1H, MYO5A, CNKSR2, SON, MYO16, BCAS1, PCDHAC2, OR52M1, YWHAE, PCDH15, AGAP2, SLC7A5, GUCY1A2, SERPINE1, LGALS12, KDM5B, SYNE1, ZBTB16, MAOB, SLC7A3, CELF6, TRAPPC6B, AGAP1, WDR26, MBOAT7, CYFIP1, PLN, EFR3A, SASH1, CHRNA7, ZC3H11A, SOD1, ASH1L, VAMP2, SLC7A7, CCDC88C, PAH, SLC4A10, BRD4, GABBR2, GGNBP2, KDM5C, PRICKLE2, PACS2, EGR3, MSANTD2, RNASE1, MEGF11, RORB, CADPS, POLA2, GIGYF2, H2BC11, ZNF713, SLC12A5, NPAS2, DLL1, ABCA10, PAX5, UBE2H, PTPN11, NLGN1, NINL, CIC, HERC2, ADCY5, CAMK2A, SLC6A3, DAPP1, NTRK2, SIK1, POT1, ESR2, FEZF2, RHOXF1, ARX, KDM6A, PPFIA1, KCNJ15, CLCN4, ADCY3, FRK, TCF4, SMC1A, KMT2E, RPL10, SLC25A27, DMPK, ATP10A, C4A, CDH22, PCDHA5, SET, DNAH17, GALNT13, CNR1, CACNA1C, NAALADL2, NRXN2, PCM1, DHX30, BAZ2B, USP9Y, CLTCL1, KIF13B, DAGLA, KDM1B, UPF2, SIN3A, MYH4, AGO4, DYRK1A, SLC25A12, BRAF, RAC1, TAF1C, RALA, CDH11, DLX6, SLC6A4, SMARCA4, NFIX, SYAP1, TAF6, AZGP1, ADORA3, ARHGAP32, DLX2, FBXO40, ADSS2, SH3RF3, UNC13A, GSTM1, DYDC1, RNF135, MPP2, DLGAP2, CEP135, MBD4, ADCY8, MEF2C, IL1R2, DYDC2, CREBBP, STK39, ARHGAP5, RELN, GRIP1, MDGA2, MIB1, CTTNBP2, DDX3X, HRAS, SMURF1, DLGAP5, CACNA1F, CACNA1B, PTGS2, SYN1, NELL2, OFD1, DLG4, DLX3, IL1RAPL2, SLC45A1, CPT2, USP45, ATP2B2, OCRL, CAPRIN1, SNX14, YEATS2, CEP290, RPL15, RORA, NR1D1, OR2M4, FBXO11, CA6, RAD21L1, MPHOSPH6, ST7, NAV2, WASF1, TSC2, GRIA1, AGO1, CDK8, TSPAN7, CHD8, MTHFR, SYCP2, TBC1D31, SLC35B1, HYDIN, RNASE12, SCN2A, ZNF18, CACNA1E, SHANK1, SRGAP3, ATP2B4, RAB11FIP5, MEMO1, RNF25, CDH13, PCDH19, THBS1, MRTFB, BIRC6, INPP1, TAF1, POGZ, BCL11A, WDFY3
Column: 41598_2021_90798_MOESM4_ESM.xlsx-Cleaned_SFARI_Gene_List-Unnamed_10
Caption: obtained, all reads were analyzed for quality using FastQC (http://www.bioinformatics.babraham.ac.uk/projects/fastqc/), aligned to human genome GRCh**3**  Supplementary Information 4

Genes (19): MLANA, GALNT14, GPR37, P4HA2, DOCK4, LRP12, OXTR, TBR1, MBD5, PTBP2, FOXG1, RORB, SLC1A1, GABRA3, PRICKLE2, FEZF2, DST, ST7, CPEB4
Column: 41598_2021_90798_MOESM4_ESM.xlsx-MAND_and_SFARI_Gene_Overlap-AGBL4
Caption: obtained, all reads were analyzed for quality using FastQC (http://www.bioinformatics.babraham.ac.uk/projects/fastqc/), aligned to human genome GRCh**3**  Supplementary Information 4

Genes (32): PDGFRB, CDKN2B, PARD6A, ORC4, RFC4, FGF9, MCM2, SOX2, FGF19, PTPN5, FZD10, IL1R1, TGFB2, LSM5, CDC7, NTF4, RBMX, DUSP4, SNRPD2, PCNA, RASGRF2, WNT7B, FAS, MAGOH, SNAI2, CCN2, DNA2, SNRPD1, ORC1, SNRPE, SNRPF, CACNG7
Column: 41598_2021_90798_MOESM4_ESM.xlsx-Pathway_Data-Unnamed_1
Caption: obtained, all reads were analyzed for quality using FastQC (http://www.bioinformatics.babraham.ac.uk/projects/fastqc/), aligned to human genome GRCh**3**  Supplementary Information 4

Genes (402): CDC7, ETV5, FANCA, ORC1, GCNT4, PRICKLE2, RMI1, FOXG1, ESM1, COQ3, ADAM19, TJP1, ARID5B, RGMA, FOXQ1, GLP1R, MCM2, CASTOR1, DIO2, TTBK1, CTAGE1, SH3RF2, VSNL1, S100A16, ARHGAP10, GAREM2, GALNT18, GHR, NTF4, EOMES, ADTRP, KRT15, FGF9, TCERG1L, TGM2, PARVA, AMBN, ERICH5, CNNM1, ANGPTL1, CALN1, DENND2B, BTG4, GEMIN2, C6, FAS, SMTNL1, VAX1, CHAC2, C1orf198, GAD2, TMEM163, WIPI1, FAM111B, RAB7B, SEMA3C, MPPED1, MYLK4, ADGRF4, MYCN, SH2D4A, HPSE2, FSTL1, CCDC80, CPE, PTGS1, HPRT1, DHX9, OXTR, KRT19, ILF3, SUCLG2, RAPGEF3, KIFC3, DLK1, MLANA, HRH3, SFMBT1, FUT9, TMEM179, EMX1, LDLRAP1, ISLR2, FOXN4, TCIM, ADAP2, BMAL1, SYNC, CITED2, SIDT2, SGK3, TENM2, SLCO4A1, HDC, ZC4H2, UTP18, CNBP, TRIP6, AGPAT3, GATA2, AGBL4, GOLIM4, SGK1, SLC29A1, JCAD, GPR27, ZNF99, LAYN, GRIA4, MPPED2, CCNB1IP1, DBX2, SPTLC3, SYTL5, CHODL, SNAI2, ASPNAT, FBRS, TNFRSF19, TES, CCN2, CDH20, ZNF670, PDGFRB, SPSB1, MSX2, EDAR, USP44, VGLL4, NRARP, KCNK6, RNF175, PTPRE, PTBP2, BLACAT1, COMP, NMRK2, CCPG1, DMRTA2, FAM181A, TENM3, CFAP184, RBMX, SAP30, SUV39H2, OTUD1, TMEM154, SMAD7, KDM1A, PPP1R14A, NABP1, PIM1, ACTRT3, SLC12A9, PIMREG, GABRA3, FOLH1, TMEM106A, H2BC9, MAGOH, TMEM200A, PLA2G15, MATN2, NPR3, MS4A4A, BACE2, MBD5, RRM1, CHCHD3, FEZF2, MRPL42, MCM7, GPRC5B, GGCX, LAMP3, EMX2, PROSER1, VASN, GASK1A, LRRC19, HLF, ZNF641, PARD6A, LRCH1, JHY, DCDC2, LRIG1, FBXL14, KHK, S100A13, DNA2, TSPAN9, FHOD3, HDHD5, GPR37, IFNE, UNG, SIRT2, MPV17L, HTRA1, TNNT2, RHOQ, ITIH5, ST7, CFTR, NIPAL2, ALCAM, FN1, FAM114A1, ACTR3C, KRT9, ADRA1B, P4HA2, PLEC, RHOC, PRSS33, SLCO5A1, MAFB, ULK4, RGS11, UGT8, MYO7B, WNT9A, ENHO, PTPN14, GLYATL1, PPIC, EDN2, RIN2, IL36R, AFAP1L1, DNAAF2, RIMKLA, RASGRF2, TTLL2, PTPN5, KIF26A, HAUS6, USP35, LGALS8, HIPK3, POLR2D, PPAT, TBR1, NUP35, MYH15, CLN5, SOX11, GPR149, TKTL1, ALPL, TGIF2, ZNF710, SLC30A3, RCOR2, JAZF1, SPTB, FGF19, CENPU, PAX8, CDKN2B, SOX1, LEPR, EFEMP1, NAE1, KANK4, SLC1A1, NME4, IGSF21, OPTN, TMED7-TICAM2, KLHDC8A, RRM2, CRYGD, AHNAK, SNTB1, RFC4, PLXNA2, SNRPF, DOC2A, VLDLR, RGR, SNRPE, CCDC3, EXOSC7, IL1R1, UCN2, DMRTA1, ST3GAL5, HERPUD1, FEZF1, HILPDA, ITPRIPL2, KCNAB3, ANKRD42, KCNE1, DLC1, C4orf46, ALOX5AP, UBE2T, MOCOS, C1QTNF4, APLP2, TGFB2, BAMBI, MFNG, SPIDR, TMEM234, WNT7B, S100A3, LRRC15, MAST4, IQUB, EED, SOX21, GSX2, CHST15, SLC4A2, FAM89A, ETS1, SFRP1, HES5, TFAP4, CENPV, COL18A1, SAMHD1, HS3ST1, ELP5, PHYH, SAAL1, CALCOCO1, INSM2, FABP7, RAB30, FZD10, GMNN, RORB, MPP4, EZH2, CPEB4, DOCK4, GINS2, PLAGL1, LDB3, ZNF532, FCRLA, DST, PLA2R1, LRCOL1, ACTR8, CELF5, DUSP4, SNRPD1, RANBP1, TIGD3, ATOSA, PCNA, NALF2, TDP1, TRAM2, RPS6KL1, RREB1, MATK, ADGRB1, ATP10D, GALNT14, BEST3, ACADL, ENTPD3, LRRC32, ORC4, LAMB2, CTBS, KCNJ11, CACNG7, LIMS2, CTNS, CKB, ZSWIM8, SH3BP5, TANC1, IGFN1, NKAIN1, LHX2, EDN1, CPEB2, TMA16, SCUBE1, HOATZ, PRDM6, SMOC1, CFAP45, TRADD, SPATS2L, LGSN, SNX22, LSM5, GPR17, ZNF835, SOX2, ZNF728, VAMP5
Column: 41598_2021_90798_MOESM3_ESM.xlsx-Biological_Processes-Unnamed_1
Caption: MAND-NPCs compared to the Control-NPCs are depicted in a heat map (Fig. 3c). The **2**  Supplementary Information 3

Paper: PMC8163803 (part 2 of 3)
